Paper: PMC7680391
Source: Rummagene, which extracts columns of genes from supplementary tables. Genes are given as human symbols even where the study used another organism, and not in the table's order.

Column: v1.xml-Table_2-Abbreviation
Genes (5): ACTN4, CALD1, CALM2, CSRP2, EEF1D
